Gene lists read by software from the paper's tables and supplementary files (Rummagene). Names were converted to human gene symbols, whatever the organism studied; row order is not kept.

Genes (9): SLC17A4, SLC17A7, SLC17A6, SLC17A8, SLC17A1, SLC17A5, SLC17A3, SLC17A9, SLC17A2
Column: v1.xml--Human_genename

Genes (8): SLC17A9, SLC17A1, SLC17A5, SLC17A8, SLC17A2, SLC17A3, SLC17A6, SLC17A7
Column: v1.xml--Protein

Paper: PMC3927456
